Paper: PMC11006298
Gene lists read by software from the paper's tables and supplementary files (Rummagene). Names were converted to human gene symbols, whatever the organism studied; row order is not kept.

Column: medgen-34-2-medgen-2022-2126.nxml-Table_1-Gene
Genes (46): AARS2, AGPAT1, ANLN, ATF4, ATP5F1E, BDKRB2, CLN3, CNP, CRADD, CUEDC2, CYB5D2, DNLZ, DPAGT1, DPH6, DRD2, DRD4, ECH1, EHD3, EIF3K, EIF4G3, FAM117A, HLA-A, LPAR1, LYRM1, MAG, MOBP, MOG, PABIR2, PLLP, PLP1, PPP2R3C, RACGAP1, RRM1, SHLD1, SIGLEC1, SIX2, SLC6A13, SLX4IP, SNRNP35, SOD2, STXBP1, THAP1, TOMM40, TOR1A, TSPAN2, YY1
